Paper: PMC3766266 (part 50 of 105)
Gene lists read by software from the paper's tables and supplementary files (Rummagene). Names were converted to human gene symbols, whatever the organism studied; row order is not kept.

Column: 1476-4598-12-70-S6.xlsx-c2_all_v3_1_symbols_7ARACNE_FAe-Unnamed_101
Genes (982): A2M, ABCB6, ABCD2, ABI1, ACAT1, ACKR3, ACOX2, ACP2, ACSL1, ACSL4, ACSS3, ACTA2, ACTR1B, ACYP1, ADAM12, ADAM20, ADAM9, ADCY3, ADCY7, ADGRG3, ADNP, ADNP2, ADORA1, ADRB1, AGO2, AGR3, AIFM1, AIM2, AK4, AKNA, ALDH3B2, ALDOA, ALG8, ANK3, ANKRD10, ANKRD26, ANKS4B, ANLN, ANO8, ANOS1, ANTXR1, ANXA2, ANXA4, ANXA7, AP1S3, APH1A, AQP3, AREG, ARF1, ARG2, ARHGAP18, ARHGAP27, ARHGDIB, ARL8A, ARMC7, ARPC1B, ARPC3, ASAP3, ASB4, ASB7, ASCL1, ASF1B, ASIC4, ATF4, ATG16L1, ATG2B, ATOX1, ATP23, ATP5PF, ATP6V0A1, ATP6V0E1, ATP6V1B2, ATP6V1D, ATP8A1, ATP8B4, ATP9A, ATXN1, B2M, B4GALNT1, BACE1, BACH1, BAX, BAZ1B, BCAP29, BCL11A, BCL2L1, BCL2L2, BCL7A, BCL9, BDH1, BGN, BICD2, BIK, BKGD, BMI1, BMP4, BMP7, BNIP3L, BRD3, BSCL2, BTBD1, BYSL, C17orf75, C19orf12, C1QL1, C1QL3, C1QTNF12, C1orf52, C9, CACNA1D, CALM1, CALM2, CARM1, CBL, CBLL1, CCDC190, CCDC34, CCDC93, CCL2, CCL5, CCN1, CCN2, CCNA1, CCND2, CCND3, CCNF, CCNG1, CCNG2, CCNH, CCNT1, CCR2, CD200, CD320, CD34, CD46, CD48, CD74, CD93, CD99, CDC42, CDC5L, CDC7, CDH6, CDIP1, CDK1, CDK13, CDK4, CDK5, CDKN1C, CDKN2C, CEACAM1, CEACAM6, CEBPD, CELA3B, CEMIP, CENPF, CENPP, CENPV, CEP350, CEP55, CERS2, CES1, CFB, CGN, CHAC1, CHAC2, CHEK1, CHL1, CHMP2B, CHN1, CHODL, CHTOP, CIDEC, CIRBP, CISD1, CITED2, CKM, CLDN5, CLEC4E, CLIP4, CLOCK, CLPS, CLTA, CLU, CMTM3, CNOT11, CNOT7, CNTROB, COA7, COG5, COL11A1, COL2A1, COL3A1, COL4A1, COMP, COQ3, COX17, COX19, COX7A1, CPNE1, CREB3L4, CREB5, CREBRF, CREG1, CRKL, CSNK2B, CSPG5, CSTF3, CTH, CTSH, CTSO, CTTN, CUL1, CXCL1, CXCL2, CXCL6, CXCR2, CXCR4, CYB5B, CYP24A1, CYP27A1, CYP2S1, CYP3A4, DAO, DAPK3, DAZAP2, DCN, DCPH1, DDB2, DDIT4, DDX42, DENND3, DEPP1, DESI2, DFFA, DHFR, DHX30, DHX9, DISP3, DKK1, DKK2, DLC1, DLX5, DMRTC1B, DNAJB4, DNAJB9, DNAJC12, DNAJC4, DNAJC7, DNAJC8, DNM3, DNPEP, DNTT, DSC2, DSPP, DUOXA1, DUSP6, DUT, DYNC1H1, DYRK1A, E2F7, ECM1, EED, EFEMP1, EGR1, EHD1, EIF1AX, EIF3D, EIF4EBP1, EIF4G2, EIF5A, EIF5A2, ELMO3, ELOB, ELOF1, ENDOD1, ENPEP, ENSA, EPHA4, EPHB2, EPRS1, ERLIN1, ERRFI1, ESPL1, ESRP1, EXO1, EXOSC2, F11R, F13A1, FADS1, FAM13C, FAS, FBLIM1, FBLN1, FBN2, FBXL7, FBXO2, FBXO5, FCGRT, FCN1, FDX1, FEZ1, FGF19, FGF2, FGF5, FGFR3, FIGN, FLAD1, FLII, FMO5, FOSL1, FOXA1, FOXD1, FOXJ2, FOXJ3, FOXL2, FOXS1, FZD3, G3BP2, GABBR1, GABRA2, GAD1, GADD45B, GAL, GALC, GALNT16, GALNT7, GCLC, GCSH, GDF15, GDNF, GFRA1, GGT5, GINS1, GJA3, GLA, GLB1, GLMP, GLRX3, GNA11, GNB1, GNB2, GNE, GNGT2, GORASP2, GPC6, GPD1, GREB1, GSAP, GSTA2, GSTO1, GTF2A2, GTF2B, GTF2H5, GTF3A, GTSE1, GYPB, GZMB, H2AX, H2BC9, H4C1, H4C12, H4C4, HACD3, HBB, HBE1, HBEGF, HCK, HDAC9, HEXB, HEXIM1, HEY1, HIP1R, HIRIP3, HLA-E, HMGB1, HMGCL, HMGN3, HNRNPR, HOXD12, HSF4, HSP90B1, HSPA1A, HSPD1, HSPE1, HTR3A, HTRA3, ICE2, ICMT, IDH1, IER5L, IFI16, IFI35, IFI44, IFIT1, IFIT3, IFNB1, IGFBP2, IL12A, IL15, IL17RB, IL17RD, IL1R1, IL1RN, IL3RA, IL4, IL4I1, IL6R, IL7R, INAVA, INPP4B, INSR, IP6K1, IPPK, IQGAP2, IQSEC1, IRX4, ISG15, ITGA4, ITGA7, ITGB1, ITGB3BP, ITGB5, ITGB8, ITPKC, ITPR2, JUNB, KANSL1L, KAT6A, KAT7, KCNJ6, KCNK5, KCNK6, KCNN4, KCNS2, KCNS3, KCTD3, KCTD5, KDELR3, KDM4B, KHDC4, KHDRBS1, KHK, KIAA1586, KIDINS220, KIF11, KIF18A, KIF22, KIF23, KIF4A, KIF5A, KIFC1, KLF7, KLHDC9, KLHL1, KLHL13, KLHL23, KLHL36, KLK5, KMO, KMT2A, KRABD3, KRAS, KRT7, KRT80, KRT86, L1CAM, LAGE3, LAMA5, LAMP1, LAP3, LAPTM4B, LARGE2, LAT, LCN2, LCP1, LGALS8, LGI2, LHX9, LIN9, LMCD1, LMO4, LMOD1, LNPK, LOXL2, LPL, LRBA, LRP1, LRP11, LRP2, LRRC66, LRRK1, LTA, LZIC, MAGEA6, MAGOHB, MAL2, MAP1A, MAP2K2, MAP3K7, MAP7, MAST4, MAT1A, MAX, MB21D2, MBOAT1, MCM5, MCTP1, MECOM, MED12, MEGF8, METTL1, MGLL, MITF, MKX, MLEC, MLN, MLPH, MMGT1, MMP2, MOBP, MOCS2, MORC3, MPC2, MPL, MRC1, MRPL35, MRPL41, MRPS12, MRPS31, MRPS6, MT1F, MT1X, MT2A, MTERF1, MTIF2, MTSS1, MTURN, MTX2, MX2, MXD1, MYBPC2, MYC, MYH1, N4BP2, NAP1L4, NAT10, NCAN, NCMAP, NDRG1, NDST3, NDUFA6, NEB, NEK2, NELFE, NET1, NEUROD2, NF1, NFATC2IP, NFE2L3, NFYA, NGF, NHERF2, NHP2, NHSL1, NIP7, NIPAL3, NOA1, NPM1, NPNT, NPRL2, NRG1, NRG2, NRXN3, NSD2, NUCLEOLIN, NUP107, NUP155, NUP210, NUP43, NUP62, NUSAP1, NYAP1, ODC1, OLFML2A, OR11A1, OR2T11, OR2T12, OR2T34, OR4D11, ORMDL3, OXT, P3H2, P4HB, PAK2, PARD6B, PARD6G, PARPBP, PCDHA2, PCLAF, PCSK1, PCSK2, PCSK6, PDCD2, PDE3B, PDE4B, PDE8B, PDGFB, PDIA2, PDIA4, PDS5B, PDXDC1, PEA15, PEG10, PERM1, PEX39, PFDN4, PFKP, PGK1, PGM5, PHYHD1, PICK1, PIGC, PIGN, PIK3CD, PIK3R1, PIK3R3, PIK3R5, PIN1, PIP5K1C, PKM, PKMYT1, PLAC8, PLAUR, PLCB1, PLCB3, PLCXD2, PLEK, PLEKHH3, PLEKHM1, PLS3, PMP22, PMPCA, PNOC, POLR2J2, POLRMT, POPDC3, POSTN, POU3F1, PPARA, PPARG, PPIH, PPIL1, PPL, PPM1A, PPM1F, PPM1J, PPP1CA, PPT1, PPT2, PRDM8, PRG3, PRKACB, PRKAR2B, PRKD3, PRLHR, PRNP, PRPF39, PRR15L, PRRC2C, PRX, PSEN1, PSG1, PSMB2, PSMB5, PSMB7, PSMC3, PSMC5, PSME1, PSTPIP1, PTBP3, PTGER2, PTGER4, PTGS2, PTH, PTH2R, PTHLH, PTP4A1, PTPDC1, PTPN12, PTPN6, PXYLP1, RAB3A, RAB3B, RAB3GAP1, RAB4A, RAB8A, RABGAP1L, RABGGTB, RAC1, RAD54L, RALGPS1, RAMP2, RANGRF, RAP1A, RAP1GAP, RARRES2, RASGRP3, RBM25, RBPJ, RBPMS, RCC1, RCL1, RCSD1, RDX, RECK, RFC4, RGS1, RGS2, RGS7, RHAG, RHOA, RHOBTB1, RHOBTB2, RHOBTB3, RHOQ, RIF1, RLIG1, RNASE4, RNF113A, RNF19A, RPA1, RPA2, RPA4, RPL22, RPL27A, RPL4, RPS15, RPS18, RPS2, RPS24, RPS25, RPS3A, RPS6KA4, RRAD, RRH, RRM2, RRP12, RTP4, RUNX1, RUNX1T1, S100A11, S100A3, S100A4, S100B, SAFB, SALL2, SAMD9L, SAP30BP, SAR1A, SAT1, SCD, SCML1, SCNN1D, SDC2, SDC4, SDF2, SEC14L1, SEC61A2, SEL1L3, SEMA3B, SEPTIN9, SERPINF1, SERPING1, SETDB1, SF3A2, SGTA, SH3GL3, SHANK2, SHARPIN, SHB, SIGLEC10, SIPA1, SKIL, SLC16A1, SLC16A7, SLC17A8, SLC18A2, SLC1A6, SLC20A1, SLC2A3, SLC39A1, SLC48A1, SLC6A13, SLC6A20, SLC7A11, SLC7A5, SLCO4A1, SLF1, SLFN11, SLIT3, SLPI, SLTM, SMAD1, SMAD5, SMARCA4, SMC4, SMOC1, SMU1, SNAP25, SND1, SNRK, SNRPF, SNX22, SNX24, SOCS1, SORBS2, SORD, SORT1, SOX13, SPACA3, SPAG7, SPARCL1, SPEG, SPHK1, SPINT2, SPOCK1, SPOCK3, SPON2, SRI, SRP14, SRRD, SRSF1, SSR1, SSTR1, SSTR2, SSX7, ST6GALNAC3, ST6GALNAC4, ST6GALNAC6, ST8SIA1, STAR, STAT5A, STAT5B, STAU1, STK17A, STK17B, STMN1, STX10, STXBP3, SUB1, SUFU, SYBU, SYCP1, SYCP3, SYNPO2, SYT11, SYT12, SYTL1, TACC3, TAF1D, TAGLN, TALDO1, TAS1R3, TBX3, TENT2, TEX261, TFAP4, TFPI, TGFB3, TGFBI, TGS1, TIMM17A, TIMP3, TIPIN, TJP3, TLCD3A, TLCD3B, TLX1, TMCO2, TMED10, TMED8, TMED9, TMEM181, TMEM217, TMEM267, TMEM38B, TMEM40, TMEM45B, TMEM51, TMEM54, TMEM64, TMEM65, TMEM79, TMPO, TMSB4X, TNFAIP8, TNFRSF10A, TNFRSF12A, TNFRSF1B, TNFRSF25, TNFSF13, TNIP2, TOP3B, TOR2A, TPPP3, TPR, TPRKB, TRAF6, TRDN, TRIB1, TRIM2, TRIM47, TRMT112, TRMT61A, TSFM, TSG101, TSPAN14, TSPAN7, TUBA1B, TUBB1, TUBB3, TUG1, TXNDC11, U2AF2, UBA2, UBE2C, UBE2N, UBE2S, UBE3A, UGP2, UGT1A5, USE1, USP1, USP32, USP48, USP8, VAMP3, VAMP8, VAV1, VAX2, VCPIP1, VDR, VIM, VIRMA, VWC2, WDR45, WDR46, WDR75, WDR91, WFDC2, WFDC5, WIPI1, WLS, XPC, XRCC4, YPEL5, YWHAE, ZBTB20, ZBTB33, ZBTB7A, ZCCHC14, ZCCHC3, ZDHHC11, ZDHHC16, ZDHHC21, ZER1, ZFP28, ZFP90, ZIC2, ZIM2, ZMIZ1, ZNF133, ZNF148, ZNF286A, ZNF322, ZNF337, ZNF391, ZNF395, ZNF586, ZNFX1, ZXDC

Column: 1476-4598-12-70-S6.xlsx-c2_all_v3_1_symbols_7ARACNE_FAe-Unnamed_102
Genes (977): ABAT, ABCA13, ABCC4, ABCG2, ABL1, ACAA2, ACO1, ACOX2, ACTA1, ACTN1, ADAM19, ADAMTS15, ADAMTS9, ADAMTSL5, ADCY5, ADCY9, ADCYAP1R1, ADRA2A, ADSS2, AFF4, AGAP2, AGPAT5, AGRN, AHCY, AHR, AIP, AK2, AKAP1, AKIP1, ALDH3A1, ALDH3A2, ALDH6A1, ALOX15B, ALOX5, AMDHD2, AMZ2, ANAPC4, ANXA11, AOX1, AP3B2, AP3S1, APP, ARAF, ARF4, ARF5, ARG2, ARHGAP18, ARHGAP27, ARHGAP29, ARHGAP5, ARHGDIB, ARHGEF4, ARL8B, ARPC2, ARPC4, ARPP19, ASB10, ASB8, ASPH, ASPM, ASPSCR1, ASS1, ATF5, ATP1A1, ATP2A1, ATP2B1, ATP2C1, ATP5F1A, ATP5F1D, ATP5PO, ATP6V0A2, ATP6V1B2, ATP6V1E2, ATP8A2, ATRX, ATXN1, AZIN1, B2M, B3GALNT1, B4GALNT3, BAIAP2, BAX, BBLN, BCL11A, BCL2L1, BID, BIRC5, BLM, BMP2, BMP4, BPHL, BRDT, BRI3BP, BRIX1, BTK, BTN3A3, BTNL9, BUB1, BUB3, BUD31, C1QBP, C2orf72, C3, C4A, C5orf24, C7, CA12, CA8, CACNA1E, CACNA2D3, CACNG4, CALCOCO1, CALD1, CALM2, CALM3, CALML4, CALML6, CAPG, CARD10, CARD16, CASP8, CAT, CAVIN1, CBL, CBLB, CBX8, CC2D1A, CCDC124, CCDC85B, CCL1, CCL2, CCL20, CCN2, CCNA2, CCNC, CCNE1, CCNT2, CD164, CD22, CD24, CD28, CD3D, CD44, CD47, CD58, CD59, CD82, CD93, CDC6, CDH1, CDH10, CDH17, CDK1, CDK10, CDK2, CDR2, CDR2L, CDYL, CENPA, CENPE, CENPL, CEP112, CEP70, CERS2, CERS4, CETN2, CHAF1A, CHCHD10, CHD9, CHEK1, CHGA, CHMP7, CITED2, CLDN15, CLDN3, CLPP, CLU, CNN3, CNOT2, CNOT8, COCH, COL11A1, COL1A1, COL21A1, COL4A1, COL8A2, COLEC11, COLGALT2, COQ5, CORO6, CP, CRACR2A, CRACR2B, CRCT1, CREBL2, CREM, CRHBP, CRKL, CRTAM, CSAD, CSNK1E, CSRNP1, CST4, CSTF2, CSTF2T, CSTF3, CTNND1, CTPS1, CTSL, CWC15, CWF19L2, CX3CL1, CXCL1, CXCL10, CXCL3, CXCL8, CXXC4, CYP2S1, CYP4B1, CYSRT1, CYTIP, DAZL, DBI, DCAF12, DCAF12L1, DCXR, DDAH1, DDT, DDX17, DDX24, DEAF1, DEGS2, DEPDC7, DEPP1, DEPTOR, DGKB, DHCR7, DHX58, DIO2, DIO3, DNAH8, DNAJC10, DNAJC3, DNAJC9, DNM1, DOCK5, DOK1, DPYSL3, DPYSL4, DRAP1, DSC1, DSTN, DUSP12, DUSP14, DUSP8, DUT, DVL3, DYNC1I1, DYNLT2B, DYRK2, E2F5, EAPP, EBI3, EBP, EDRF1, EEF2, EFNA3, EGLN3, EGR1, EHD4, ELAVL1, ELF1, ELOVL2, ELOVL6, EMC2, ENPP2, EPHX2, EPPK1, EPRS1, ERBB3, EREG, ERF, ERO1B, ESR2, EXD3, EXO1, EXT1, EYA1, EZR, F2RL1, FABP4, FADS1, FAM193A, FAM193B, FANCI, FAR2, FASN, FBLN1, FBLN7, FBXL7, FDFT1, FERRY3, FGB, FGF1, FGF13, FGF23, FGF7, FGF8, FGFR1, FKBP5, FLRT3, FN1, FN3K, FOSL1, FOSL2, FOXC2, FOXK1, FRS2, FTH1, FUNDC1, FYN, FYRD1, FZD1, FZD2, FZD7, FZR1, GAB1, GABRB2, GALNT12, GASK1B, GATA2, GDF3, GHITM, GID8, GK5, GLI3, GLIPR1, GLMN, GLUL, GNAI1, GNAO1, GNB1, GNB4, GNG11, GNG13, GNG2, GOLGA5, GOLGA8B, GPHA2, GPN3, GPR17, GPR21, GPR37, GPX4, GRAMD1A, GRHL1, GRIA1, GRIK1, GRN, GSPT2, GSTM1, GSTT2, GTF2A2, GTF3A, GUCA2A, H1-0, H1-10, H2AC11, H2AJ, H2BC3, H3-3B, H4C11, H4C6, HAL, HAT1, HBD, HBEGF, HCCS, HCK, HDAC4, HEATR3, HELLS, HERC6, HES1, HIBADH, HIF1A, HJURP, HLA-A, HLA-B, HLA-F, HLCS, HMGN4, HMGN5, HMOX1, HNRNPK, HOMER2, HOOK1, HOXA9, HOXB13, HOXB6, HOXC6, HS2ST1, HS6ST1, HSF2BP, HSP90AA1, HSPA1A, HSPA2, HSPB1, HSPB7, HSPG2, ID2, IDI1, IFFO2, IFI6, IFIT1, IGFBP5, IL10, IL17A, IL1R1, IL1R2, IL1RAP, IL1RN, IL3, IMMT, IMPDH2, INF2, INSL3, IRF7, ISYNA1, ITGA3, ITGA9, ITM2A, ITPR1, ITPR3, IVNS1ABP, JAK1, JCHAIN, JUP, KAT2A, KAT5, KCNE5, KCNG4, KCNIP4, KCNJ9, KCNK4, KCNS3, KEAP1, KIF11, KIF14, KIF20B, KIF2C, KIF4A, KIF5C, KIR2DL4, KIRREL3, KLC2, KLF10, KLHL24, KLK1, KPNA2, KRT18, KRT6B, KYNU, LACTB, LAMTOR5, LAPTM4B, LAPTM5, LARP7, LATS2, LDHA, LDHB, LIG4, LITAF, LNP1, LONP2, LOX, LRCH1, LRIG1, LRIG3, LRP10, LRR1, LTB, LXN, LYN, LYPLA1, LYZ, MACROH2A2, MADD, MAFG, MAGEA3, MAL2, MANF, MAOB, MAP2K2, MAP3K20, MAPK1, MARCHF3, MARCHF5, MARCHF7, MARCKS, MBD4, MBP, MCL1, MCM10, MCM3, MCM5, MCM6, MCM7, MCOLN3, MECOM, MED1, MEF2D, METRNL, MFSD6L, MICAL1, MITF, MKI67, MLLT6, MMP3, MMS22L, MNAT1, MNDA, MORN1, MRPL15, MRPL20, MRPL30, MRPS2, MS4A1, MSX1, MTERF3, MTHFD1L, MUSK, MX2, MXRA7, MYBL1, MYCBP2, MYD88, MYH11, MYO1B, MYO1C, MYOM1, N4BP2L1, NAB1, NAGLU, NAMPT, NAPRT, NAV2, NBN, NCKAP1, NCOR1, NDC80, NDE1, NDEL1, NDN, NDP, NDRG1, NDUFA10, NDUFS6, NDUFV3, NEDD8, NEO1, NEURL1B, NEUROG1, NFATC1, NFE2L3, NFKBIA, NGDN, NHERF2, NID2, NIT1, NKX6-2, NLRP1, NME2, NME4, NMI, NMT2, NNAT, NOCT, NOL3, NOP56, NOP9, NOX1, NPB, NR3C1, NR4A3, NRBP1, NRGN, NRXN1, NTF4, NTHL1, NUDT4, NUF2, NUP133, NUP153, NUP155, NUP188, NUP58, NUP93, NUPR1, NUS1, NXF1, OASL, ODAD1, ODAM, OGFR, OGT, OPA1, OR10J5, OR14C36, OR2T10, OR52A1, OS9, OSBPL8, OXTR, P2RY1, PA2G4, PAG1, PAIP1, PARP1, PAX2, PCDH7, PCK2, PCOLCE, PCP4, PCSK6, PDCD1, PDE4B, PDE4D, PDE4DIP, PDGFRL, PDXDC1, PER3, PEX13, PEX6, PGAP1, PGM5, PHACTR2, PHB2, PHF10, PHKA2, PHLDA2, PHYH, PIDD1, PIGF, PIGU, PIK3R2, PIK3R3, PIM1, PIN4, PIP, PIR, PLA2G4A, PLAAT3, PLAC8, PLCG1, PLEKHA3, PLEKHA6, PLEKHF2, PLPBP, PLXDC1, PMVK, PODXL, POGLUT1, POLH, PPA1, PPIB, PPIC, PPID, PPIF, PPM1G, PPP1CA, PPP1CB, PPP1CC, PPP1R1B, PRDM1, PRG3, PRKAR1B, PRKCA, PRKCB, PRKCI, PRKCQ, PRORP, PRPF38B, PRSS1, PRXL2A, PSMB3, PSMB6, PSMC4, PSMC6, PSMD5, PSME2, PTBP1, PTCH1, PTGDS, PTN, PTPRG, PTTG1, PYGO2, RAB11FIP1, RAC2, RALBP1, RALGPS1, RAMP2, RANBP1, RASA3, RBBP8, RCCD1, RCL1, RDH11, REEP5, REL, REM2, REST, REXO4, RFC2, RFC5, RGCC, RGS14, RGS21, RHOA, RHOBTB2, RHOC, RIPK2, RNASE12, RNASEH1, RNF220, RNF34, RNPS1, ROCK2, RPA2, RPL37, RPL37A, RPL41, RPL9, RPS15, RPS19, RPS26, RPS3, RPS3A, RPS4X, RRS1, RTL8A, RTL8C, RUNX1T1, RWDD2B, S100A8, SACS, SAFB, SAMHD1, SARS2, SART1, SART3, SBNO2, SBSPON, SCAF11, SCEL, SCGB2A2, SCN10A, SCPEP1, SCUBE2, SEC14L1, SEL1L, SEL1L3, SEMA3F, SEMA5A, SENP2, SERBP1, SERINC3, SERPINB1, SERPINB5, SERPINB6, SERTAD4, SETD5, SETDB1, SETMAR, SF3B1, SFTPD, SFXN2, SGSH, SGTB, SH3BP2, SH3PXD2A, SHISA5, SHMT2, SIAH1, SIGLEC7, SKAP2, SKP2, SLBP, SLC11A2, SLC12A7, SLC17A9, SLC1A6, SLC20A2, SLC22A9, SLC24A1, SLC27A2, SLC2A3, SLC34A2, SLC35E4, SLC38A4, SLC39A2, SLC3A2, SLC7A5, SLC8B1, SLCO3A1, SLCO4A1, SMAD6, SMC1A, SMC3, SMC5, SMNDC1, SMTN, SNAI2, SNCAIP, SNRNP200, SNRNP70, SNRPA, SNRPB, SNW1, SNX11, SORBS2, SOWAHC, SOX3, SPACA6, SPATA33, SPG21, SPINT4, SPON1, SPRR2F, SQSTM1, SRPK1, ST6GALNAC2, ST6GALNAC3, STAG1, STAG3, STAR, STAT3, STAT5B, STAT6, STC2, STK10, STK11, STK26, STX6, SUMO1, SUPV3L1, SYNM, SYPL1, TAF13, TAF3, TBC1D17, TBCB, TCIRG1, TCL1A, TENM1, TESMIN, TFCP2, TFCP2L1, TFF3, TFPI, TGFBI, TGFBR3, TGIF1, TGM5, THBS1, THEM5, THRAP3, THUMPD1, TIMM13, TINAGL1, TIPARP, TJAP1, TK1, TLE3, TM4SF4, TMC7, TMCO6, TMEM101, TMEM109, TMEM134, TMEM200A, TMEM230, TMF1, TMPO, TMT1A, TMX1, TNFSF10, TNK2, TOMM20, TOMM5, TOP2A, TOP2B, TOPBP1, TOR1A, TOR3A, TP53I3, TP53INP1, TPCN1, TPD52, TPPP3, TRAF3, TRAM1, TRIB3, TRMT1, TRMT11, TRMT6, TRPM4, TRPV6, TSHZ2, TSPAN18, TSPO, TSPY1, TSPYL2, TSTD1, TTBK1, TTN, TTR, TTYH2, TUBAL3, TUBB4B, TUFM, TULP3, TUSC3, UBA52, UBA7, UBE2A, UBE2D2, UBE2N, UBE3A, UBXN8, UCK2, UGT1A9, UGT2B28, UHRF1, UPB1, UPF1, UQCRC2, UROS, USP1, USP4, UTS2R, VCPKMT, VDAC2, VEGFC, VPS13B, VPS13D, VPS33B, VSIG4, VWF, WDPCP, WDR18, WNK1, WNT5A, WSCD1, WWTR1, XCL1, XPA, XPO1, XRCC5, ZCCHC4, ZDHHC14, ZFAND3, ZFP37, ZFP69B, ZFR, ZMPSTE24, ZMYM4, ZMYND8, ZNF185, ZNF24, ZNF43, ZNF496, ZNF646, ZNF865, ZSCAN32, ZZZ3

Column: 1476-4598-12-70-S6.xlsx-c2_all_v3_1_symbols_7ARACNE_FAe-Unnamed_103
Genes (971): ABCB6, ABCB7, ABCF2, ABCF3, ABHD2, ABTB2, ACAA2, ACBD6, ACE, ACER1, ACKR3, ACO2, ACOT11, ACOT7, ACOXL, ACSL3, ACTN1, ACTN4, ADAMDEC1, ADD3, ADGRG1, ADORA2A, ADRA1B, AGBL3, AGPAT5, AIFM2, AKR1A1, ALPL, ALS2, ANO1, ANXA10, ANXA3, ANXA4, AP1S2, APC2, APCS, APLP2, AQP3, ARFGAP1, ARG2, ARHGAP12, ARHGAP21, ARHGAP27, ARHGEF3, ARID1A, ARID5B, ARL3, ARL4A, ARL6IP1, ARL6IP5, ARMC3, ARMC8, ARMC9, ASB9, ASPN, ATF7IP2, ATG5, ATP11A, ATP5F1C, ATP6V0D1, ATP6V1B2, ATP6V1E2, ATXN1, AURKA, AUTS2, AVP, AZIN1, B3GNT7, BACE1, BCAT1, BCL2A1, BCL7A, BEST2, BET1, BHLHE40, BIK, BIRC5, BLCAP, BLOC1S1, BMP7, BRD1, BRIP1, BTG3, BTN3A2, BTNL9, C16orf54, C1QL1, C5, CA3, CALCR, CALM3, CALML4, CALML5, CALML6, CAMK2A, CAMP, CANT1, CAP1, CARD10, CARHSP1, CARNMT1, CASP1, CCDC25, CCDC28A, CCDC74B, CCL11, CCL2, CCL23, CCL4L2, CCNA1, CCNA2, CCND1, CCNG2, CCNH, CCNYL1, CD1E, CD40LG, CD53, CD58, CD6, CDC23, CDC26, CDC45, CDC6, CDH11, CDK13, CDK18, CDK2, CDR2, CDS2, CEBPZ, CENPA, CENPF, CENPM, CEP76, CERK, CFAP410, CHD9, CHI3L1, CHIC1, CHMP1A, CHORDC1, CHRNA9, CHST2, CHST3, CILK1, CITED2, CLDN1, CLDN19, CLDN7, CLEC4A, CLN8, CLSPN, CNKSR1, COBL, COL11A1, COL3A1, COL4A1, COL4A2, COL5A1, COL7A1, COPS7B, COQ8A, COQ8B, CPE, CPNE2, CREB3L4, CRHR1, CRK, CRLF1, CSE1L, CSF1, CSF3, CST3, CST6, CSTA, CTCF, CTDP1, CTDSPL, CTNNA1, CTSL, CTSO, CUL5, CXADR, CXCL14, CXCL8, CXCL9, CXCR4, CXXC5, CYB561D1, CYCS, CYP4A22, DAB2, DAPP1, DAZAP2, DCBLD2, DCTD, DCXR, DDR2, DEDD, DHFR, DHX29, DISC1, DLGAP3, DLL1, DLX2, DNAI2, DNAI3, DNAJA1, DNAJC10, DNER, DOC2A, DOCK4, DPY19L4, DPYS, DPYSL3, DTYMK, DUSP6, DUT, DVL1, DYNC1I2, DYNLL1, DYRK2, E2F1, EBF4, ECHS1, ECRG4, EDIL3, EDN2, EDNRB, EEF1D, EFHD2, EFS, EGF, EGFR, EGR3, EHD2, EID1, EIF3K, EIF4EBP2, EIF5B, ELF3, ELF4, ELK3, ELL2, ELMO3, ELOC, EMC1, EMP3, EP300, EPB41L4A, EPS8, ERCC1, ERGIC2, ERRFI1, ESPL1, ESR1, ESRP2, EXT1, F2RL3, FAM110B, FAM162A, FANCL, FAS, FASN, FBXO25, FBXO3, FBXW5, FCER1G, FCHSD2, FFAR2, FGFBP3, FGFR2, FGFR3, FHL1, FKBP4, FLI1, FLVCR1, FMR1, FN1, FNIP2, FOLR1, FOXS1, FRMD4A, FSCN1, FSTL1, FTL, FUT4, FXN, FXR2, FXYD3, FYN, GADD45B, GALK1, GALNT15, GALNT3, GAP43, GART, GDF15, GDF5, GFRA1, GIMAP6, GIMAP7, GINS2, GJA5, GK, GLI1, GLIPR1, GLUD1, GMPS, GNAI1, GNPDA2, GNRH1, GOLGB1, GON4L, GPD2, GPER1, GPM6B, GPR15LG, GPR160, GPR55, GPR84, GPRC5A, GPX3, GRB10, GREB1, GRIA2, GSR, GSTA2, GSTM4, GSTO1, GSX1, GSX2, GTF2H4, GTSF1L, GYPC, H2AC13, H2AC8, H2BC12, H3C13, H3C2, H4C12, H4C3, H6PD, HADH, HASPIN, HAUS5, HAUS6, HBEGF, HBP1, HDC, HDGFL3, HEBP1, HELLS, HERPUD1, HIPK1, HLA-A, HLA-DMA, HLA-DQA1, HMOX1, HOMER3, HOXA2, HOXA7, HOXB6, HPCAL1, HRAS, HRH2, HRK, HSPA2, HSPA6, HSPB3, HSPB8, HSPD1, HTR1B, HTR2B, ID4, IDH3B, IFI16, IFI27, IFI35, IFIT1, IFIT5, IFNGR2, IFT20, IFT46, IGDCC4, IGF2, IGF2R, IGFBP6, IL12RB1, IL18, IL18BP, IL18RAP, IL1RN, IL5, ILF3, IMP4, INTS13, INTS6, IPO7, IQGAP2, IQSEC2, IRAK2, IRS2, ISCA1, ISCA2, ISLR, ITGA2B, ITGAV, ITGB2, ITGB3BP, ITK, JAK2, JPH1, KCND1, KCNH1, KCNJ10, KCNJ16, KCNN1, KCNN4, KDELR3, KDM4B, KHK, KIAA0232, KIF11, KIF15, KIF18B, KIF20B, KIF3C, KIF5B, KIF5C, KIFC3, KISS1, KITLG, KLF6, KLHL14, KLHL2, KLHL24, KLK14, KNG1, KNTC1, KRT16, KRT17, KSR1, LAMA2, LAPTM5, LASP1, LCTL, LDHC, LGALS3, LGALS8, LGI3, LHFPL6, LIFR, LIMA1, LMAN2L, LMTK1, LMTK3, LNX2, LOX, LPAR1, LSP1, LTO1, LY75, LY86, LYG1, LYL1, MAB21L2, MAF, MAGEB1, MAGED2, MAML1, MANF, MAOB, MAP2K3, MAP4, MAP4K1, MAPK13, MAPK3, MAPK8IP3, MAPRE3, MARK2, MARVELD1, MASP2, MATCAP2, MAVS, MCM10, MCM3, MCM7, MED18, MED19, MELK, MEPCE, MGLL, MIS18A, MMEL1, MMP1, MMP7, MPDZ, MPEG1, MPPED2, MRE11, MRPL12, MRPL19, MRPL40, MRPL58, MRPS14, MRPS25, MS4A1, MSH6, MST1, MT-ND4, MT1A, MT1B, MT1M, MTARC1, MTMR9, MTUS1, MVP, MYBPC3, MYCT1, MYF5, MYH8, N4BP2, NAA38, NAB1, NAPA, NAT1, NAV1, NAV2, NCKAP1L, NCSTN, NDUFA11, NEDD4L, NEIL3, NEK2, NEK9, NELFE, NENF, NET1, NF1, NFE2L1, NFKB1, NHERF2, NIBAN2, NIPAL1, NKRF, NKX3-2, NMB, NMU, NNAT, NOAZFP, NOL6, NOLC1, NPW, NR1H3, NR4A2, NR5A2, NR6A1, NRAS, NRK, NRP2, NSD2, NSG1, NSUN3, NTRK1, NUP54, NUP58, NUTF2, OAS2, OAT, OAZ1, ODF1, OGT, OLFML3, ONECUT2, OR11H6, OR2B11, OR2T4, OR6C3, OSBPL10, OSBPL7, OSR1, OST4, OTC, OTUD1, PAF1, PAICS, PALLD, PARD6G, PBK, PBX1, PCDH17, PCDH7, PCDHB11, PCDHGC3, PCK2, PCNA, PCOLCE, PDGFA, PDIA6, PDK1, PDK4, PDLIM3, PDPK1, PDXDC1, PDZD8, PDZK1IP1, PER1, PEX3, PGAP4, PGK1, PGLYRP1, PGM2, PHF13, PHYH, PI4KA, PIERCE1, PIGH, PIK3IP1, PIK3R2, PITPNA, PKIB, PKN1, PKP1, PLA2G2D, PLA2G4C, PLA2G5, PLAGL2, PLCB1, PLCD1, PLD6, PLEK, PLPP5, PLSCR1, PLSCR2, PLTP, PLXNB1, PMEPA1, PMFBP1, PMPCB, PNMA2, PNMT, PNN, POLRMT, POU2F1, PPARG, PPP1CC, PPP1R16B, PPP1R3F, PPP1R9A, PRC1, PRKAA1, PRKACB, PRKCA, PRKCI, PRKCZ, PRSS8, PSMB2, PSMB4, PSMB7, PSMB8, PSMC5, PSMD1, PSMD13, PSMD6, PSMD9, PSRC1, PTBP2, PTDSS1, PTGR1, PTGS1, PTK2, PTMA, PTPN22, PTPRN, PTTG1, RAB11FIP5, RAB27A, RAF1, RALGPS1, RAP1B, RAPGEF3, RARB, RARS1, RARS2, RASA1, RBL1, RBM14, RCN2, RDH16, RET, RETREG1, RFLNB, RGCC, RGS10, RGS16, RHOB, RIGI, RIMS3, RNASE4, RND1, RNF152, RNF213, RNF38, RNF41, RNF44, RPA3, RPL15, RPL23A, RPS20, RPS27, RPS3A, RPS4Y1, RRAGD, RRM2, RRP1B, RRP8, RTBDN, RTEL1, RTN3, RTN4, RXFP1, S100A11, S100A16, S1PR4, SALL1, SAP30L, SAT1, SC5D, SCARF2, SCD5, SCG5, SCGB2A1, SCHIP1, SCO2, SCRG1, SDC2, SDHD, SEC13, SEC24A, SEL1L, SELENBP1, SELENOI, SEMA3B, SEMA5A, SEMA5B, SEPTIN10, SEPTIN11, SEPTIN6, SERINC3, SERPINB2, SERPINB4, SERPINE1, SET, SF3B5, SF3B6, SFRP1, SFT2D2, SGMS1, SGSM3, SH3KBP1, SH3YL1, SHOX2, SIVA1, SKA2, SKP2, SLC12A1, SLC13A2, SLC15A2, SLC1A4, SLC1A5, SLC22A15, SLC30A4, SLC35D2, SLC38A9, SLC41A2, SLC4A4, SLC51A, SLC60A1, SLCO4A1, SLU7, SMAD9, SMARCE1, SMC1A, SMC3, SMIM12, SMPD4, SNAP47, SNCA, SNRNP27, SNRNP70, SNTG1, SNX10, SNX21, SNX29, SNX6, SNX8, SOX9, SPAM1, SPC24, SPEN, SPINK2, SPOCK1, SPP1, SPR, SPTAN1, SPTLC1, SQSTM1, SRFBP1, SRGAP3, SRR, SRRM2, SRSF2, SS18L2, SST, SSX2IP, ST6GALNAC5, ST8SIA1, STAT3, STAU1, STIMATE, STK39, STMN1, STX1A, STX2, STX6, STXBP6, SUCO, SUGP1, SUMF1, SUSD4, SUSD6, SYK, SYNE3, SYNM, SYT13, TADA2A, TAF7L, TARDBP, TAS2R14, TBC1D13, TBC1D7, TBX6, TCEAL1, TCF12, TCF3, TCF4, TCF7L2, TCP11L2, TDRD12, TEF, TFAP2C, TFRC, TGOLN2, TGS1, THBS1, THSD1, TIAM1, TICAM2, TIMM17A, TIMM9, TMC4, TMED10, TMED6, TMEM176B, TMEM201, TMEM230, TMEM248, TMPRSS4, TMTC3, TNC, TNFRSF18, TNFRSF1B, TNFRSF6B, TNFRSF9, TNFSF13B, TNNT3, TOM1L2, TOP3A, TP73, TPD52L1, TPM4, TPP1, TPR, TRAF6, TRAFD1, TRAM2, TRIM5, TRIP13, TRIR, TROAP, TSC2, TSHR, TSHZ2, TTC39C, TTF2, TTYH1, TUBA1A, TUBA1C, TUBB4B, TUBB6, TUBG2, TYK2, U2AF1, UBA52, UBA6, UBE2C, UBE2D1, UBE2N, UBFD1, UCP2, UFM1, UGDH, UGT1A4, ULBP1, UNC13D, UPF3B, USP4, UST, UTP11, UTS2B, VAT1L, VAV1, VAV3, VMA21, VNN1, VPS11, VPS54, VSIG8, WDCP, WDR89, WFDC2, WIPF2, WNT7B, WWP1, XBP1, XPA, XPC, XPO1, ZBP1, ZBTB5, ZEB2, ZFAND3, ZFPM1, ZFTRAF1, ZG16, ZIC2, ZMYM4, ZMYND19, ZNF185, ZNF207, ZNF217, ZNF300, ZNF302, ZNF326, ZNF367, ZNF45, ZNF532, ZNF567, ZNF580, ZNF672, ZNF7, ZNF853, ZNF93, ZNF98, ZNFX1, ZNHIT3, ZNHIT6, ZPBP2, ZSWIM3

Column: 1476-4598-12-70-S6.xlsx-c2_all_v3_1_symbols_7ARACNE_FAe-Unnamed_104
Genes (955): A1BG, ABCA1, ABCA2, ABCA8, ABHD14A, ABHD5, ABI2, ABL1, ACACA, ACACB, ACADVL, ACAT2, ACKR5, ACP1, ACTN1, ACTN2, ACVR1B, ADARB1, ADARB2, ADCK2, ADCY1, ADCY10, ADCYAP1, AFAP1L1, AFP, AGR2, AGTPBP1, AHNAK2, AKAP12, AKAP13, AKIRIN2, AKR1B10, AKR1C3, ALAD, ALDH1A3, ALDH3A2, ALDH6A1, AMPD3, AMZ1, ANAPC13, ANGPTL1, ANKRD55, ANLN, ANXA3, AP2M1, APH1A, APLNR, APLP1, APOBEC3B, APOM, APTX, AREG, ARHGAP15, ARHGEF6, ARL4C, ARL8B, ARPC1B, ASS1, ASXL1, ATAD5, ATF2, ATP2A2, ATP2B1, ATP6V0A1, AURKA, AURKB, AZIN1, B3GNT3, B4GALT1, BAG3, BAK1, BBLN, BBOF1, BCL2L2, BCL3, BEX1, BIK, BLCAP, BLOC1S1, BLOC1S6, BLVRA, BMAL1, BMP4, BMP7, BNIP2, BNIP3L, BRCA1, BRF1, BST2, BTNL3, BTRC, BUB3, BUD31, C1orf116, C3orf52, C8G, CA2, CA3, CA9, CABCOCO1, CACNA2D2, CACNB2, CADM1, CALCOCO1, CAMK4, CARD19, CARD6, CARNMT1, CAV2, CAVIN1, CAVIN4, CCDC107, CCDC51, CCDC57, CCL20, CCL4, CCL5, CCNB1, CCNE2, CCNG2, CCNH, CCR1, CCT4, CCT7, CD14, CD2, CD48, CD55, CD6, CD93, CDC20, CDC42, CDC42EP4, CDC6, CDCA8, CDH2, CDK1, CDK14, CDK16, CDK18, CENPN, CENPU, CERCAM, CERKL, CFHR2, CFLAR, CFP, CHAD, CHCHD10, CHCHD5, CHIT1, CHMP6, CHPT1, CHST3, CIZ1, CKAP4, CLDN10, CLDN14, CLDND1, CLEC14A, CLIC3, CLIP1, CLK4, CLN3, CLU, CMTM6, CNIH2, CNIH4, CNPY3, COL1A1, COL3A1, COPZ2, COX16, CPD, CPEB1, CPEB4, CPED1, CRADD, CREBRF, CRIM1, CRIP1, CRIPTO, CRLF1, CRYAB, CSDE1, CSF1, CSTF2, CTAG2, CTBP1, CTCF, CTSA, CTSH, CTSV, CUL1, CUTA, CXADR, CXCL1, CXCL13, CXCL2, CXCL8, CXCL9, CXCR2, CXXC4, CYB5A, CYBA, CYP1B1, CYP26B1, CYP2J2, CYP3A7, CYTIP, DACH1, DAPK3, DBP, DCAF13, DCBLD2, DCC, DCLRE1C, DCUN1D5, DDIT3, DDT, DDX4, DEFB104A, DEFB126, DEPP1, DGAT1, DGAT2, DHPS, DKK1, DMC1, DMRT3, DNAJB6, DNAJB9, DNAJC5, DPP8, DPT, DSG1, DTL, DUS1L, DUSP4, DYNC1LI2, DYRK4, ECHS1, EEF1A2, EEF1G, EFR3A, EGR1, EGR2, EHD1, EHD4, EIF1, EIF3J, EIF4A3, EIF4EBP1, ELK1, ELL3, ELOA, ELOB, ELOVL2, ELP5, EMCN, ENC1, ENO3, ENPEP, EP400, EPB41L2, EPHA3, EPM2A, EPN3, EPS15, ERF, ESF1, ETS1, EYA2, EZH2, EZR, F12, F2RL1, FABP3, FABP5, FAH, FAM161A, FAM162A, FAM43A, FBN1, FBXO44, FBXO46, FBXO8, FCGR2B, FDFT1, FEN1, FES, FGA, FGF14, FGF9, FGFR4, FHOD3, FJX1, FKBP10, FLT1, FMO5, FOS, FOSB, FOSL1, FOXB1, FOXE1, FOXM1, FOXN3, FRAT2, FUT6, FUT8, FXYD1, G6PC1, GABARAP, GABRB1, GALC, GALNT10, GALNT3, GALR1, GATA6, GCFC2, GCN1, GGA2, GHR, GLA, GLO1, GLP1R, GLRX2, GLUL, GLYR1, GNAI1, GOLGA5, GOLM1, GPC1, GPM6B, GPR143, GPR17, GPR179, GPR39, GRB10, GRB2, GRIA3, GRIN2C, GRK6, GRPEL1, GSK3B, GSN, GSTA4, GSTT1, GUCD1, H1-0, H2AC7, H2BC17, H4C11, H4C8, HADH, HAUS7, HBA1, HBD, HDDC2, HDLBP, HES4, HIP1, HIRA, HLA-DOA, HLA-DPB1, HLA-E, HMGB1, HMGN3, HMHB1, HNRNPAB, HNRNPC, HOXA13, HOXA5, HOXB5, HRAS, HSD11B1, HSP90AA1, HSPA4, HTR1E, HTRA1, ICMT, IDH2, IER5, IFI16, IFITM2, IFITM3, IFRD1, IFT20, IFT57, IGF2, IGL, IHH, IKBKB, IKBKE, IL17RB, IL1R1, IL1RN, IL2, IL2RG, IL5, IL6ST, IMP3, IMPACT, INCA1, INHBB, INSC, IRF9, IRGQ, IRS2, ISG20, ITFG2, ITGA7, ITGAV, ITGB6, ITIH5, ITM2B, ITPKB, JAKMIP2, JAM2, JPT1, JUN, KANK1, KAT6A, KCNJ12, KCNK3, KCNMA1, KCNQ2, KCTD10, KDELR1, KEAP1, KIF11, KIF1B, KIF21A, KIR2DS1, KITLG, KLF7, KLHDC3, KLHL29, KLHL5, KLHL8, KNG1, KPNA6, KRT18, KRT6B, KYNU, LAMC2, LAMTOR3, LATS2, LCK, LCT, LDLRAD4, LDLRAP1, LFNG, LGALS9, LIF, LIME1, LIN7C, LMCD1, LMO1, LOX, LPCAT2, LPCAT4, LPL, LPXN, LRATD2, LRBA, LRP2BP, LRPPRC, LRRC36, LSM2, LSM6, LTBP2, LY86, LYPLA2, LYRM9, MAGI2, MAOA, MAP1LC3B, MAP3K13, MAP3K4, MAP3K9, MAP4, MAP7, MAPK13, MAPKAPK3, MARCHF1, MARCHF5, MAST4, MCM3AP, MCM5, MCM6, MCOLN1, MDC1, MDN1, MECOM, MED17, MED24, MEF2C, MEGF10, MEGF6, MEIS1, MELK, MEPCE, MFNG, MGAT4C, MGST2, MIF, MIF4GD, MLEC, MMD, MME, MMP14, MNAT1, MPEG1, MPP4, MRPL34, MRPS12, MRPS15, MS4A1, MSC, MSX2, MT-ND4, MT-ND4L, MTF2, MTHFD1, MTMR2, MX1, MX2, MYADM, MYDGF, MYL12B, MYL6, MYO18A, MYRF, N4BP1, NAB2, NACA, NCAN, NCAPD2, NCAPH, NCF2, NCLN, NDN, NDRG2, NDUFB4, NEBL, NECAB3, NEIL3, NEO1, NFIB, NFKBIA, NFYA, NHP2, NID1, NID2, NIN, NIT1, NMBR, NME4, NOMO3, NOP16, NOX4, NPC1, NPR2, NPS, NPTX1, NR1I3, NR2F1, NR2F2, NR4A3, NRG3, NRGN, NRK, NSRP1, NTAN1, NTF3, NUF2, NUP37, NUPR1, NUSAP1, OAZ3, ONECUT1, OPTN, OR10T2, OR1L4, OR2T11, OR2T34, ORC4, OSBPL9, P2RX5, P4HA1, PABIR1, PAK6, PAX2, PAX4, PBXIP1, PCBD2, PDCD10, PDCD5, PDCD6, PDE6D, PDGFA, PDGFC, PDIA6, PDLIM1, PDLIM7, PDP1, PEA15, PEAR1, PENK, PER2, PERP, PES1, PFDN6, PFKFB1, PGF, PGM2L1, PGS1, PHACTR4, PHF5A, PHIP, PHKA1, PHLDA1, PI16, PI4KB, PIAS2, PIEZO2, PIK3R5, PINK1, PISD, PKD1, PKIA, PKLR, PLAUR, PLEK2, PLEKHA2, PLEKHB2, PLPP1, PML, PNMA1, PNP, PNPLA2, PNRC1, PODXL, POLA2, POLM, POLN, POLR2E, POM121, POP4, POU6F1, PPARA, PPDPF, PPEF1, PPFIA4, PPL, PPP1R3A, PPP1R7, PPP2R2A, PPP3CB, PRB4, PRDM1, PREX1, PRKAA2, PRKACB, PRKAR1A, PRKCA, PRKCB, PRKCD, PRKCE, PRKDC, PRLH, PRMT5, PRRX1, PSD3, PSEN2, PSIP1, PSMA3, PSMA6, PSMB10, PSMB2, PSMB5, PSMB8, PSMC6, PSMD2, PSMG2, PTBP3, PTGER4, PTGFRN, PTK2B, PTN, PTPN13, PTPN20, PTPRF, PTPRO, PXDN, PYCARD, PYY, QSOX1, RAB23, RAB27B, RAB3B, RAB5C, RACK1, RAD23B, RALA, RAP1GAP, RASA1, RBM47, RBM7, RBMXL2, RBPJ, RBX1, RCOR3, RDH14, RELA, RELCH, RFX5, RGCC, RHOB, RHOC, RHOQ, RIMKLB, RIOX2, RNASE4, RNASEH2A, RNASEK, RNF141, RNF149, RNF38, RNFT1, RPL15, RPL22, RPS21, RPS27A, RPS3A, RPS4X, RPS5, RRM1, RTL8C, RUFY3, S100A10, S100A8, S1PR1, SACK1B, SAMD9, SAMHD1, SAP30, SATB1, SBF1, SCAP, SCARA5, SCARB2, SCYL2, SDHAF4, SDHB, SEC61B, SELENOI, SELENOP, SEMA3C, SEMA5A, SEPTIN11, SEPTIN4, SEPTIN9, SERPINB5, SERPINB7, SERPINE1, SERPINE2, SF3B4, SH2B2, SH3BGRL2, SH3PXD2A, SHANK3, SHB, SHMT1, SIN3A, SIRT1, SIRT2, SKP2, SLBP, SLC11A2, SLC14A1, SLC15A2, SLC16A1, SLC17A5, SLC1A3, SLC25A1, SLC25A21, SLC29A1, SLC38A2, SLC39A7, SLC46A3, SLC52A3, SLC5A7, SLC6A15, SLC7A1, SLC7A6, SLPI, SLX4IP, SMAD6, SMARCA1, SMARCA4, SMG5, SMG7, SMIM15, SNRNP40, SNRPA, SNRPA1, SNRPB, SNRPE, SNTN, SNX24, SOCS1, SOD2, SON, SORT1, SOX2, SOX30, SOX8, SPATA33, SPC25, SRGN, SRPK2, SRPRB, SRSF11, SRSF2, SS18, SSB, SSH1, ST13, ST6GAL1, STARD3, STAT2, STEAP1, STOM, STRADA, STS, STX3, STXBP1, STXBP2, STXBP6, SUCLG2, SVIP, SYNE3, SYTL4, TARBP2, TBCC, TBL1XR1, TBX3, TCEAL9, TFAP2B, TFAP4, TFF3, TFRC, THAP12, THBS2, THOC2, THRB, TIMM13, TIMP2, TIPIN, TK2, TM4SF1, TM7SF2, TMEM106C, TMEM128, TMEM131L, TMEM135, TMEM17, TMEM37, TMEM45A, TNC, TNFAIP2, TNFAIP8, TNFRSF13C, TNFRSF21, TNFRSF9, TNRC6A, TOP1, TP53, TP53I3, TP63, TP73, TPD52L1, TPH1, TRAPPC3L, TRIM13, TRIM17, TRIM6, TRIM62, TRMT11, TSHZ3, TSPAN13, TSPAN32, TTC7B, TTLL1, TUBA8, TUBB2A, TXNIP, U2AF2, UBD, UBE2B, UBE2C, UBE2E1, UBE2M, UBE2T, UBE2W, UBLCP1, UBXN2A, UCK2, UCP2, UGT1A1, UPK3A, UQCRH, USP13, USP5, VAMP1, VCL, VEGFA, VEGFB, VEGFC, VEGFD, VIRMA, VPS28, VPS41, VSIR, WDR13, WT1, WWC2, WWTR1, XAGE3, XCR1, XRCC1, YAF2, YARS1, YWHAB, YWHAH, ZCCHC8, ZFAND2B, ZFP36L1, ZMYM2, ZNF185, ZNF24, ZNF273, ZNF285, ZNF292, ZNF343, ZNF367, ZNF423, ZNF524, ZNF593, ZNF771, ZNF84, ZSCAN26, ZSWIM8
